Source: Rummagene, which extracts columns of genes from supplementary tables. Genes are given as human symbols even where the study used another organism, and not in the table's order.

Genes (13): ATM BMI1 BUB1 CHEK1 DNAJC2 GSE1 MASTL NCOR1 PIWIL4 SAP30L SATB1 SSRP1 UBE2D1
Column: fimmu-16-1670600.nxml-Table_1-Gene

Paper: PMC12588925
